Paper: PMC8863590
Source: Rummagene, which extracts columns of genes from supplementary tables. Genes are given as human symbols even where the study used another organism, and not in the table's order.

Column: pore-28-1610293.nxml--Antibody
Caption: SPOCK1 (Testican-1), MCL-1, MUC2, MUC5AC, CD10, PD-L1 and HER2/neu was assessed by immunohistochemical stains (**Table 1**)  Antibody informationMCL-1MUC2MUC5ACSOX9CD10SPOCK1HER2PD-L1
Genes (7): SOX9, ERBB2, CD274, MME, SPOCK1, MUC2, MUC5AC
